Paper: PMC12174739 (part 2 of 2)
Gene lists read by software from the paper's tables and supplementary files (Rummagene). Names were converted to human gene symbols, whatever the organism studied; row order is not kept.

Column: ANA-98-67-s005.xlsx-S9-Unnamed_1
Genes (2187): CIMAP1D, CRHR1, ADAP2, DBNDD2, OMG, MAPK4, SLA, RBM24, DNAH3, SH3RF2, PLEKHH1, SLC43A3, SOD2, PIEZO2, ITPR2, PCSK1N, HOOK1, EVC2, FBRSL1, NNMT, TMC1, GBP6, DLEC1, TSPAN15, SORCS1, POU3F4, MDFI, GNLY, FAM178B, IGSF6, ZNF385D, RSPH1, NYAP2, ACE, PDE10A, STK26, B3GNT5, PLIN3, ATP6V1G2, S100P, FAM110A, SGPP2, GPIHBP1, WDFY4, PLCXD1, DUSP8, CFAP206, MVP, DNAJC5G, MTUS2, ARHGAP42, LRRC8B, NHS, COL16A1, ATG2A, TRNP1, DPYSL4, HIPK4, SIGLEC1, SST, KITLG, CTSZ, VWA5B1, IL15, EPHA5, STMN4, SGK2, PHACTR1, CKM, ARHGAP24, PIM1, FBXL18, FCGR2A, DNASE2B, EGR3, OR52B6, SIX4, IL10RA, TMC6, TPPP, LRRC9, CEBPA, CFAP61, DNAI1, CHRM4, H2AC20, P2RY8, MUC19, SEMA3D, PRMT8, PLSCR4, SLC9A7, LOC102724159, TNFRSF14, RBMS1, DUOXA1, CPT1C, TGFBI, TEKT1, IQCM, RHOU, GDPD4, APBA2, DAB2, TSPO, MCUB, GOLGA7B, CNN3, TUBA1C, B3GALT1, ICAM1, LTF, COL8A1, LOC101929805, ANXA1, PYCARD, LIMS1, KCNB1, ELMOD1, GAB3, CMKLR1, CUL5, ARMC3, FTCD, CEP126, ENPP6, SLC47A1, SOFU1, MARCHF6, NPY1R, ECM2, DCDC1, PPP2R3B, ABCC8, SAXO5, RUNDC3A, HLA-DRB1, CIRBP, DPEP2, MPEG1, ADAMTS8, HTR1E, CEND1, TC2N, DCLK3, PLPPR4, RABEP2, SLC25A13, TAGAP, KCNB2, GPR55, ABCC3, LGR5, ABCB1, NEDD4L, MATN1, CCDC170, LMNA, KRTAP1-3, MAG, ZFR2, ZDHHC15, CD84, IL5RA, BCL2A1, ADAM7, HTR1B, RORB, DOCK7, SPAG17, SLC25A4, BSPRY, PDE3B, RAB7B, PRR7, MAP1LC3B2, LACC1, TAS2R40, GPD1, C11orf87, MERTK, CYP1B1, TNFRSF1B, MAST3, HSPA2, ATP2A2, DRD2, GPR63, FOXJ1, SLC38A11, RBM47, DMPK, LOC105371932, MAP3K19, SLC34A3, ATP1B2, NOTCH2, HLA-DOA, GPRIN3, PLEKHF2, PICK1, MORN3, PALS2, EMCN, IL13RA1, BCL11A, ITGB3, RBBP4, FANK1, GPR135, CFD, SYNC, TEX15, UBA52, SHANK3, SWAP70, UBE2S, IL33, RGS9, MBP, GABRG2, PDE4C, NRSN1, SORBS1, OGDHL, STMN3, ANXA11, CCDC60, SH2D7, SLITRK6, PLRG1, LRFN2, CNTFR, CRACDL, S100A4, ST3GAL4, ARPC5, SHROOM1, SPTBN4, EPYC, NFKBIB, SLC16A5, ATP5PO, IGSF8, PCLO, ARHGAP25, S1PR5, HPGDS, SH3GL3, RFPL2, MICB, SLC25A22, CHSY3, DPYD, PSG6, ITGB5, ACKR3, MARCOL, INSIG1, DACH1, GSN, TLR2, DTNA, COL11A2, RNH1, IKBIP, TMEM278, TRAM1L1, UNC13A, CPNE8, BHMT, EMP1, NPL, HSPA1A, F11R, LGI3, CFAP57, BDKRB2, CXCR4, ANKRD34C, TIFA, LGALS3, CDH1, SDC1, EFEMP1, ARSI, CDC45, RAB33A, FER1L5, UAP1L1, TAB2, IGFBP6, GM2A, DNAI3, TEAD2, STMN1, PPEF1, STON1-GTF2A1L, GRB14, F13A1, GBP2, GLI2, C4B, GSTP1, S100Z, S100A10, CNTN2, LMOD1, ANO6, KLRK1, GRIN3B, SPP1, MYT1L, SCARA3, ACSL1, SLC22A10, CNDP1, IGFBP7, SLC37A2, HGFAC, USP6, H1-2, IFNGR1, TSPOAP1, OGFRL1, TREM2, SCN4B, SEPTIN11, GPR26, CYP2S1, KLC2, SMIM5, PRKCQ, FSTL1, HRK, ADGRE5, RAD51AP2, CDKN1C, PPP2R2C, FGF9, OR2H2, NPC2, PFKP, RAB39A, RGS22, SP9, DYNLT5, GLRA3, JCHAIN, CRB2, SLC39A4, SLC28A2, PATE3, CFAP299, TMEM125, ZNF503, MCOLN3, PRRT4, LCP2, SPEF2, ANKRD45, GJD2, PADI2, SLCO5A1, SUN2, CORT, FXYD4, SYN2, SSPN, KLF5, C3orf52, FA2H, TTYH2, FAAH, VEGFC, LOC107986675, MCTP1, KIF13B, HSPA4L, HRH3, ASPA, MOB1A, SNAP25, IKZF1, TFEC, LAIR1, LEF1, ANKEF1, NABP1, PKP2, GRIN2B, CCNB3, GABBR2, STK17B, SLC25A48, CD53, NPAS2, NDUFS7, MOBP, KIF1C, EPHA6, TMEM26, CPHXL, STK40, HIP1R, TMTC4, RASSF3, INS-IGF2, SASH3, DOHH, ATF6B, SERPINH1, LYPD6, SLC5A9, HTR6, ATP6V0C, JCAD, TESPA1, FAM3A, TRIB1, HLA-DQB1, DOCK8, CBX6, CCDC169-SOHLH2, IFNGR2, EML4, NEU4, ST8SIA6, HLA-A, PCDH18, SNX10, WASF1, TYROBP, C1orf141, SLC6A16, SLC13A3, HOATZ, MT-ND6, MT3, CHRNA1, FAM135B, SEMA3B, SEMA7A, GNB4, PPP1R3C, MAN1C1, TUBA8, PVALEF, OR52H1, LINGO2, NCF2, ACER2, ATP5F1B, GPNMB, HMGN5, UPK1B, CELF2, PARP14, DPM1, SFN, ATP2B2, RPS29, IL10RB, ITPKA, VWA1, INSR, TRPM5, ACP5, CACHD1, DLL1, SLC35B2, KL, CASP1, PTHLH, SIRT2, FOLR2, IGSF21, GCNT4, SP100, LILRB3, DYNC1LI2, CRTC1, LRRC10B, SUGP2, PLA2G15, GLP2R, CYB5A, SCN1A, TBC1D2, DRC7, IP6K3, PTPDC1, APBB1IP, MT-ND5, PLAC8, KDF1, INF2, BTBD17, HSPA6, RNASE6, VSTM2A, KRTAP5-2, MRPS6, LOC102723996, DACT3, NETO2, CPB1, MRO, CYTIP, MT-ND4, ITGAX, OSGIN1, H1-3, PRKCB, CCNB1, KANK2, AJM1, HRH2, AXL, CLDN18, TECR, GNA15, STC2, BANK1, LIN7A, SEZ6L2, TLR7, GIPC1, CD300LF, CDH6, MS4A7, TGIF1, NDUFA10, QDPR, CA7, DAPK2, CXCL10, MAP7D1, RCSD1, PFN2, DGKB, KIF19, COL9A2, CMTM6, PPARG, C4orf50, LILRB1, WSCD2, BMP2, KIAA1549L, LGALS9C, LRRC71, CLASRP, SLCO1B1, APOL4, NNAT, MT-ND1, S1PR3, FABP5, PVALB, RIBC2, DACT2, GABRA4, EPHX4, NUPR1, HLA-DQA2, ZNF775, TLR3, ARHGDIG, CYBRD1, TMEM144, HEBP2, HMBOX1, MYH3, KCNQ2, TRIO, ZNHIT2, TRPV5, UNC5CL, TSPAN8, ST6GAL1, MPP2, SPATA17, CD300A, PLSCR1, TMPRSS6, ST8SIA3, DKK2, CEP170B, PCSK5, C3, CFAP20DC, TUBB6, LCP1, CASP4, RUNX1, NEK6, MRC1, RAI2, MYRFL, KANK4, CD33, UNG, PLCH2, HLA-DMA, COL4A5, KCNJ6, TNFAIP8, CIART, MSRB3, CDKN2A, PDP1, SPAG6, RASSF9, LRRC74B, TUNAR, INA, TAC1, PROCR, HHATL, CCR7, FUS, DPYS, TNNT2, ARHGAP20, PALLD, EDIL3, RALBP1, ALDH1A1, KCNG4, PTGFR, ENKUR, C1S, PPP3R2, SLAMF8, SLC7A11, MCHR2, ID4, NMNAT2, SMCO2, HAPLN2, SFTPC, GNAI2, IRF6, GRM2, SFMBT2, LILRA6, SMCO4, CDA, TLE5, TM7SF2, YBX3, TMEM139, VASP, GRHL3, MPZL3, NEUROD6, FSCN1, DAAM1, GPR83, FAT3, CDC42EP3, ANXA2, STEAP3, IL32, INSM2, KCNMA1, C1orf122, CD63, B4GALNT1, PWP2, STON2, OLFM4, FAM78B, PIDD1, SLC6A20, GEM, ARHGAP15, NPY5R, F3, ABCC9, MR1, PIN1, FBXO40, ST8SIA1, LSP1, ZHX1, CPB2, DTHD1, PTGDR, LRGUK, TLR5, KCNJ9, FGF20, RCOR2, OR13A1, CPNE5, HGF, NEUROD1, EPB41L4B, C7orf57, MLPH, MVD, UTRN, CLEC3B, RNASE1, TJAP1, SYNPO, LRTM2, MT-ND2, PKD1L2, TYMS, ADIRF, SEMA4C, IHO1, RRAS2, MICALL1, PIK3R5, PIP5K1B, PMM1, DBNL, PDK2, ARFGEF3, ASCL2, VWA5B2, ASPRV1, BAG3, PALM3, IRAK2, PIM2, ADAP1, CASP7, CRYBB3, TEC, TMEM51, PDIA2, CCL18, SLC9C2, CCRL2, BMF, MAP6D1, TNFAIP2, HSD11B2, ZFP36L1, JPT2, GALNT1, PTMS, CTSB, CABLES1, COL9A3, DCDC2, CERCAM, NUTM2F, WDR88, ODAD2, EPS8L3, SARS2, LAPTM5, RNF150, TFAP2C, ETS2, NCOR2, TNFSF8, EEPD1, FLII, TPST1, P2RY2, DMRTA2, PCCB, LOC112268317, AQP1, PNMA8B, PIP4K2A, PARD6G, UNC5B, RASA3, CFAP161, ASPNAT, PAQR4, FAM53A, ARRDC4, CPAMD8, HLA-F, DDX53, MYH7, TTC9, TMTC1, ANKRD30B, PIK3CG, FSTL4, ONECUT2, HLA-DPA1, PLLP, IFI16, CNTN5, C1QB, AK4, ASPHD2, IFI44, PEX11G, KCNH8, SRSF11, CAMK4, B3GALT5, CHRM3, C2orf80, PTH1R, IDS, EIF4EBP1, IRF1, ADAMTS4, ABCD2, OBSCN, SUSD4, ETFB, CAPG, CPVL, GREM1, DNAH7, PTGDS, EQTN, CNTNAP3, RPE65, TRPM6, SMC1A, CKB, SLC6A8, INPPL1, DNAJB1, APOBEC3D, PPP4R4, PPP3CA, DNAH9, CCDC39, TMEM235, MAPK8IP1, ANGPTL5, RBFOX3, DENND2D, MAFB, ENOSF1, SLC25A6, AGPAT4, SACK1D, HLA-DMB, DIPK1C, IQCJ, ACADS, RIIAD1, LGALS1, SYT10, GTF2IRD1, HOXD1, CDK18, SGTA, TBC1D13, MAPK9, HES6, CNGA3, CD68, COL4A2, CNN1, FNDC3B, BIN1, PRELP, TSPYL2, SLC4A5, C20orf202, CD83, BCAR1, PEX16, KIF1A, FOXC1, SFRP4, NDST3, GAL3ST4, TIMP1, KRTAP5-1, PLA2G4C, ACSM5, APBB1, EVI2A, HAGHL, GABRG1, MYBPHL, COL1A1, ERICH3, ANOS1, NDRG1, DNAH2, RAB11FIP4, CCDC34, CNKSR2, HLA-DRA, DRC5, GFAP, ZMAT4, VSTM2B, GPR65, CEBPG, ZBBX, GREM2, MS4A6A, HDAC5, REDIC1, LPAR4, RPEL1, CFAP276, CMTM3, CIMIP5, GDF10, LDOC1, CR2, LYZ, PDE8A, USP17L4, ARHGEF18, HEPN1, KCNH4, ITPR1, DNALI1, VSIG10L2, ATP6V0E2, DNAJB2, TMEM35A, MATN2, GJB1, TPD52L1, PENK, GABRG3, NCR3LG1, HARBI1, RHBDL2, P2RX4, GRM1, ZNF708, HTR3B, CES1, NDST1, SLITRK4, BBS12, ACP7, SLFN11, SLC40A1, DGKH, MUC12, A2M, EPHB6, LONP1, CHMP1A, KCNK2, OSBPL6, PODN, LMTK1, KCNA1, LY96, GASK1A, MAP2, KRT17, CXCL14, TECPR1, CCDC190, PRSS12, ERVMER34-1, NEK10, ALKAL2, JHY, DPP4, EPB41L4A, SOSTDC1, GCAT, ALKBH7, COL1A2, CAPNS1, CNN2, SCAND1, PALMD, IL18BP, PRKAG2, CACNG2, CAMK2N2, SH3TC2, CCDC3, GRIA1, IQGAP2, CNP, MAGEE2, EXPH5, TP53TG5, FBXO32, FFAR1, CITED4, CFAP221, FSHR, DNAH17, FGR, SLC19A3, LRP2, PDE6B, MS4A4A, EGF, KCNA3, TCEAL2, GBP4, PKHD1L1, MME, MILR1, PHLDB1, ERLN, PRDX1, CTNNBIP1, FBLN5, RARB, HLA-DPB1, MAP3K20, COL8A2, RAB42, TNFSF14, UBXN10, PLOD2, MGAM2, OPALIN, SHC2, TMEM200B, FBXL16, SAT1, EPHA4, PARM1, IGFALS, AADAC, OPLAH, SPN, HIVEP1, LOXHD1, ABHD3, PLEK, FPR3, CIMAP3, MYH9, CAPN9, CAMKV, GYPC, JOSD2, TBX1, PDE1C, CCL3, ASB2, KLHL34, IGF2R, NSG2, BTBD16, CDCA7, GPSM1, PRR18, CDCP1, GPX1, PODXL, WIPF3, STAT4, ABL1, TCEAL6, HUNK, EPHB2, PTPRH, OLIG2, LAMP5, STAB1, KCNE1, GON4L, RND3, ACSM1, GABRB2, HLA-C, MFSD6, MCAM, CYP26C1, EFCAB12, MFSD1, CARD16, MT1X, WNT8A, SMIM10, VWDE, TENM2, ARPP21, PYGB, RPS13, HDAC11, RCN1, FABP7, SULF1, RAB23, FAM20A, BARD1, CTSA, SCAMP5, FGF10, CGNL1, LOC107986837, SLC16A8, AIF1, ITIH5, RNF144B, SHISA5, CDC42EP1, GTF2A1L, PXN, CNNM1, RTP1, SPINK6, CYP51A1, FZD7, TTYH1, LPL, CACNG7, NUAK2, ZNF831, DUXB, CD6, MS4A14, ALPK3, CD58, ZDHHC22, ALKBH1, ADCK1, PAWR, CDR2L, GABRA1, TRIM34, SCD, PIK3C2B, KCNQ5, CCDC88C, CFAP52, CCL4, LRRIQ1, IL1R1, RASAL1, CYBA, VWA7, MAL, GABRA2, DNAAF11, ELOVL1, PTPRC, LILRA4, PIRT, LRRTM4, CFAP43, SERPING1, GPR158, TNFRSF12A, TNFAIP6, LAMP3, IFITM1, KCNA4, SCN8A, ROPN1L, KCNT1, PUSL1, POLR2F, LSMEM2, SCN7A, N4BP2, ROGDI, CCDC110, EGLN3, SOAT1, TOMM40, LAT2, AKAP5, ADM, PTPRQ, TMIE, IL1RAPL2, CFAP47, NHSL2, LCNL1, MAPK8IP3, PLIN1, ZNF385B, PCSK2, TTC29, SLC38A1, ITPRID2, NINJ1, ACOT7, PTCHD4, GAPT, LIPE, ZNF428, CFAP99, PLPP2, PLXNB1, IGFBP4, PAQR6, DBF4B, TMEM129, LST1, MYO15B, CCL2, FBP1, DCN, SH3BP5, TOM1L2, STRIP2, ITGB2, SNRPN, ANG, PPIL6, CAMK2A, PRKCZ, OXCT2, ANKDD1B, CCNA1, SPR, CA14, ABCA2, SPIRE2, TST, CTNNA3, MGRN1, GLS, PDE7B, TMEM151A, PRRT3, SCIN, MEIS1, LMTK3, SNX22, USP17L18, CCNB2, CLEC2B, MYO5C, MYBPH, PLAU, GP1BB, PLK5, C8orf34, CES5A, ZNF365, DDX4, TRAPPC6A, RFTN1, EML2, SPOCD1, SULT1C2, ACTR3B, CXCL12, SUSD1, PPT1, TMC7, PASK, PLBD1, LLGL1, NME3, GLRX, LOC112268044, RBP1, TRAF3IP3, RALYL, GAMT, LPAR3, RASSF2, EPS8, CEP19, LTA4H, PAM, GNG8, LMO3, EXTL1, PLXDC2, ZEB1, GULP1, SLC5A11, HLA-DRB4, VEGFA, XAF1, ANGPTL3, ZFP57, RNASE4, MPZ, LILRB4, ELAPOR2, SYNGR1, MOAP1, LDB3, ARLN, CD14, ADORA3, TTC22, MAOB, PRDM8, MYO3A, MSR1, FLRT2, MGST1, PABPC1, ELK1, TGFBR2, DLX6, SPACA6, NIBAN1, CASP5, NIPAL2, C7, KCNG3, SPTSSB, HPSE, PGAP2, CACNG3, RTN4R, CDC14C, TNFSF13B, CP, SAMD9L, VAT1, CDS1, CD209, BMP8A, ZMAT1, PDLIM3, OLFM3, C12orf76, DDX60L, SCART1, GPR12, SYNE1, TNS3, SH3PXD2B, EPSTI1, SREBF1, FGD6, ZNF217, AMIGO2, FAAP100, CAMK1G, GRAP2, MFAP4, CNR1, COL25A1, MCTP2, HSD11B1, ALOX15B, SLC5A4, DNAAF1, ODAD4, HEXB, ABHD17A, IL7R, HSPB1, ANK2, SGCA, ULBP2, VAMP8, KCNQ1, CTNND2, TMEM59L, PLEKHA2, IRF8, CARMIL1, GSTM5, FKBP11, LMNTD1, ITPKB, NIPAL4, S100A6, LHCGR, BTG4, HLA-DQA1, SLC22A24, SMPD1, SORBS2, COL18A1, HTR2A, ITGAE, KCNH7, LARP7, DNAH5, PDPN, ST8SIA4, CELF5, MGAT3, ASAH1, SOX6, CTSV, FOXE1, TMEM184B, IFI30, EVI5L, CCN3, PROC, NCEH1, RHOG, MAPK15, CFAP100, PRR5L, SYT4, RTBDN, LIPC, CMTM5, PLCE1, CGAS, WWC1, KIF5B, GGA2, MPPED1, NRGN, PAH, RBMS3, BICC1, LHFPL2, NEXMIF, FAS, FCHO1, TNFSF9, MGP, HTR5A, PRKAR1A, OSBPL5, GAS2L3, TMEM74, C12orf56, SELE, NCAM1, SLC30A3, GPX8, CLVS2, NUCB2, IL4I1, PMAIP1, SOD1, KCNH5, OGN, TRIM46, DAW1, RTKN, OR6V1, ULBP3, CHADL, CSTB, FGF13, ZNF536, PTER, ANKS4B, GABRA5, G0S2, MAP1LC3A, OTOG, AGAP3, CCR5, GRM4, C20orf141, KLHL6, ALOX5AP, MSN, HCLS1, CD24, KCNIP2, KLHL4, CHRNA2, TMEM63A, LRAT, DEFA3, PCSK6, SMG1, PECAM1, SAMD15, PLA2G7, BCAS1, SCN2A, LILRB5, MYH7B, LPAR6, OR7C1, HMSD, KEL, CHKA, FTL, SLC5A3, DAO, MVK, IL9, MPZL2, PMP22, WNT16, PABPC4L, AHNAK, CD96, USP5, DNAH11, CD36, OR7A5, ANO3, CCL5, SAMD5, PTCHD1, CFAP58, PLAAT4, HPN, ACADL, NSF, ELF4, LEFTY2, HLA-G, NDUFB2, RGS4, SDCBP, IZUMO1, LLGL2, ATP5F1C, GPR84, ADCY7, RHOQ, SLC15A3, SLAMF7, EYA1, PARD3, HRH1, SLC12A9, IGF2, EPB41, CBR1, STEAP1, HOXD3, MASP1, RERG, DHRS3, EDDM3A, CAP2, CCDC40, RBP7, ADAMTS14, CAPZA1, COCH, WBP2NL, PTPRR, SEC14L5, CFAP46, MYOM2, IKZF3, TACSTD2, ADGRF5, TXLNB, PI4KA, PI4KB, KIRREL3, CDH7, VIP, GALE, ARHGAP23, PXDN, NEK8, JPH2, CFH, OXLD1, PLK2, MLF1, YWHAH, P4HTM, TLE2, DPYSL3, ALDOA, EFNA5, NRXN3, MIB2, ERBB3, ABCA1, TUBB4A, ST6GALNAC5, MZB1, IGFBPL1, CAT, CDH22, CHN1, KCNE5, LAMA4, KIF25, TPR, LRTM1, E2F7, PRLR, CHAC1, GDNF, GPX3, NDRG2, LITAFD, CRLF1, FNBP1L, MET, CTSH, PTGIS, BMP2K, USH1C, KIAA0930, OR2L2, RNF43, IGFBP3, WWTR1, MAP4, SEMA4D, ANTXR2, TENT5A, H1-1, PACS2, PFKL, CPNE4, ITIH2, DLGAP3, SOX8, THRB, INPP1, MT-ND3, EPHA3, ADGRL2, MT-ATP8, TAS2R39, EHBP1, NFATC1, EZR, FBXO30, SOHLH2, OSBPL11, CD37, MPST, MX2, C10orf90, TF, VCL, GPR37, SNU13, OSBPL3, ITPRIPL2, STXBP5L, CCDC85B, MAN2A2, PLCXD3, EFHC2, PAK5, PPP1R18, CAMK1D, CD163, ADGRB1, RIN2, EPHA7, LINGO1, SHTN1, IFI44L, FHIP1A, RECQL, CALB1, EVI2B, SOWAHD, SRCIN1, HCST, PLEKHA4, MAGED4B, GHR, ATRX, EXOC7, TAX1BP3, RPS6KB2, TDRD5, HR, FCGBP, SP140, SSC5D, PLEKHO2, ENO2, NDRG3, CBFA2T3, C5AR1, APOBEC3H, CARNS1, CFTR, MARCHF4, ASIC1, CLEC5A, ANTXR1, APC, FANCG, GALNT6, NR5A2, SIAH3, GBP3, PLEKHG4, SLFN12L, RAB4B, MAN2C1, NRBP2, CIT, GBP5, TMEM121, LRTM3, MMRN1, PARVG, IGLL1, SPOCK3, FAIM2, TNNI2, DPT, ERMN, GABRE, IL2RG, DCLK1, NEK1, MAP7D2, CCDC74A, PEPD, ACTRT3, CFAP54, UBE2T, USP17L1, CAPN3, HLA-DRB5, NKX6-2, CD44, FYB1, SMAD1, PTPN5, RBFOX1, PLEKHG4B, SCN3B, EML1, TNFRSF11B, TOGARAM2, HTR1D, C1QC, SVEP1, KCTD12, FAM107A, LRRC73, NAGA, SPARC, LRRC25, GABRB3, CHORDC1, EMP3, CBLN4, SPATA18, SAMSN1, DUOX2, IL13RA2, LOC400499, CCND2, JDP2, SLC12A2, DCTN2, NGFR, KRT222, KCNK12, PKD2L1, SEL1L3, RASGEF1B, TAC3, SLC35D2, GPR88, TSC22D4, ROM1, DPH3, SRPK3, MARCKSL1, ABCA13, PCP4L1, APOE, LIN28B, GFRA2, ITK, GAD2, BTC, OTOF, DSC2, DMKN, MT1G, OR1L4, WIF1, PPP1R1B, PDE1B, PTBP3, SHISA9, NECTIN1, ARHGAP32, SEPTIN6, COLEC12, NELL2, GRN, TSPO2, LZTS1, TP53INP2, SLC45A3, ANGPTL4, HLA-E, GJB6, TM4SF18, RAMP2, DHCR7, SV2C, SIRAL2, VIM, NUP62CL, PEBP4, SLC47A2, IGSF5, IRF4, RBMX, MT-CYB, MGAT4A, CELSR1, DNAJC3, LY86, PDLIM1, HMOX1, DMBT1, FMOD, NCDN, TRIM14, ZMYND10, VSIG4, EFNA1, NRP1, C5orf63, CXCL16, RCVRN, ANGPT1, LTBP1, MID1IP1, PAMR1, STEAP2, ARRDC2, POLQ, TSHZ2, MAN1A1, DES, GNAL, MIGA1, IRF5, DCAF5, IARS1, CHRNA3, C1orf87, NDE1, HEATR9, CACNA1E, C10orf105, DNAJC6, TSPAN6, ENAH, MOB1B, TESC, IFIH1, WHRN, CFAP300, MT-ATP6, PTPRJ, JAKMIP3, MAL2, CHIT1, COBLL1, CYP2A6, AGBL2, PRRX1, NINJ2, TMOD3, GLDN, PLG, C1R, ARHGEF7, ACAN, FXYD7, PNLDC1, TPRG1, CD22, UBA1, ZNF436, SLC9A2, CFAP90, ERFL, OVCH1, COL27A1, ADGRL4, APLNR, BEND4, ADORA2A, LRRC2, HSD17B3, GOLIM4, BBOX1, FAM81B, GP6, PLXNB3, RGS7BP, PLA1A, LOC105378571, CCR1, MT-ND4L, TNC, PIK3R4, BMP3, FLI1, KLF17, PIP, PROS1, CFAP210, BEST3, CARD6, DRD1, DEFB109B, PPP2R5B, CYYR1, SPNS2, PRPH, MAGEC3, GAS2L2, PYGL, APOC1, PTPRO, CD8A, FCGR2C, TNFRSF1A, SLFN12, IGLL5, HBD, PCBP4, ZDHHC23, CHI3L1, CMTM7, TASL, MYCN, TMEM67, CRIPTO, TGFB2, PTPN3, SYK, NISCH, SEPTIN3, CUEDC1, STYXL2, PAPOLA, C6orf118, SYNPO2, LRRTM1, OLIG1, DLX1, RASD2, YAP1, PLP1, AGBL4, MBNL1, LSS, SBF1, BATF, IFNLR1, COL3A1, CD59, ERBIN, GPR62, FRMD3, TMEM272, PTPN22, VWA3B, PACSIN3, TBX18, DDR2, SCG5, MARCO, CFI, MORN5, LIMK2, TRDN, PCBD1, CHN2, SH3GLB2, IGF2BP3, CENPS-CORT, MAP3K10, HCN1, MKRN3, XBP1, CDH9, CHST15, FAM162B, BORCS8, MOG, FRAS1, FAH, BCL6, COL24A1, TRIM59, SEPTIN12, ZFHX3, NLRP2, TEX50, STAT6, RBP3, ERCC5, TUBGCP6, DNAAF4, DCC, HTR7, GJC2, CCDC80, OXTR, NEBL, NFATC2, LAGE3, CTSC, SYTL5, LOC112268145, NENF, OLR1, CADM3, BTD, HINT3, OTOA, MS4A4E, FXR2, CCDC68, SLC6A6, HOPX, RGS10, TNFRSF10D, VSNL1, HSF4, GYS2, CH25H, APLP1, NANOS3, ADIPOR2, BDH1, GLIS1, EXD1, CD48, ID2, TDRD1, SLC17A9, SCML4, LOC105379417, NDUFS2, RELT, BLOC1S4, ICOSLG, LYN, AQP4, SLC52A1, MYLK3, NACAD, UBAP1L, BCL11B, SERPINI1, DRC11, SMKR1, GNG12, CLEC1A, KLHL40, EPCIP, ARHGDIB, PREX1, ELAVL3, PAX7, ACTN1, PDE4DIP, ADAM11, FAM131C, DIRAS3, EBF1, SBSPON, CERKL, CPA2, CFAP157, ATP23, DLGAP2, LYVE1, TPBG, ADORA1, CACNA1H, CEBPD, CHI3L2, RAB13, AQP6, NFAM1, SPINK14, TMEM176A, CDKN3, SPOP, STON1, KLF6, GIMAP2, SYNJ2, TTC6, B2M, TXNDC5, SIGLEC8, SLC22A31, RGS14, AOX1, ADGRG6, FZD3, TREH, PM20D1, ABLIM1, HTR2C, SLC10A1, HPCA, CHP2, GPR171, RBM20, DSP, SQOR, CKMT1B, PLCB1, GCNT1, TEX26, EFS, PCOLCE2, CABP5, SHROOM3, MAP3K1, CFAP45, HS3ST3B1, IER3, DSE, NEXN, BRSK2, MUC15, GMNC, C1QA, PGR, FBXO16, DNAJC5B, SYNE2, ARID3C, DYSF, SYNDIG1L, HLA-B, PCP4, AEBP1, DRP2, ITGA4, KCNE3, CES4A, SLC7A7, DMRT2, PRSS23, TNFRSF6B, FMN2, FER1L6, RPS4X, MAPRE3, PLEKHG3, SLC9C1, SHPK, PLET1, CABYR, KCNG1, TMEM128, AKR1C3, FCGR2B, DNAH6, S100A11, NTNG2, FBN1, CLIC2, ABHD17B, TPRN, MYOF, ERICH5, KIAA1549, VENTX, GNAO1, NAMPT, IFNA2, CBX5, KCNC2, GUCY2D, TMEM259, ASPHD1, FCER1G, DSG2, CD163L1, KIAA2012, CRABP1, BST2, FXYD5, OR1K1, PHEX, CYC1, HSP90AA1

Column: ANA-98-67-s004.xlsx-S17-Table_S17_-_MS_WM_vs_Control_Cluster_1
Genes (200): CHIT1, ACP5, LPL, YAP1, MPEG1, SEMA4D, CD84, FGR, FBP1, IL6R, IL15, ARHGAP25, IL10RA, PLA2G7, LY96, CCR1, JAM3, HLA-DRB5, CYTIP, GPR65, LILRB3, CNP, ITGAX, CD68, CEBPA, COL11A2, ADORA3, CASP1, HLA-DQA1, SFTPC, ANGPT1, PTPRC, SLAMF8, MS4A7, ADAMTS4, HMOX1, MSR1, CASP7, PYCARD, SLC15A3, CHI3L1, CCL3, F11R, FCER1G, C1QC, CADM3, LAPTM5, CD33, PTPRB, ALOX5AP, JAML, CMKLR1, PLAU, SLC7A7, GBP2, FOXF1, CYBA, GRN, NQO1, SIGLEC8, SORBS1, LIPE, TLR5, BATF, ANTXR2, TGFBR2, MS4A6A, MS4A14, SERPINA3, HLA-DMA, CNTN2, C4B, IFNLR1, APOC1, FCGR2A, FCGR2B, ARHGAP15, IGSF6, HLA-DPA1, CARD6, CD59, HGF, GPNMB, FSTL1, CD83, NCAM1, CASP4, MTUS2, RUNX1, GFRA2, LCP2, ARPC1B, TYROBP, CD37, S1PR3, MCAM, CXCR4, CST3, ANG, VSIG4, KCNQ1, IGFBP3, CCRL2, FAS, TGFBI, VIM, HLA-A, HLA-DQA2, COL9A2, CAPG, SULF1, TNFRSF1A, CTSC, ADM, LGALS3, HSPA6, SREBF1, CCL2, ZEB1, LILRA6, COL16A1, TAGAP, MVK, PIDD1, FGF9, HCST, HLA-DRB1, FPR3, NCF4, SERPINH1, PARD3, HLA-DQB1, LGALS1, MS4A4A, PRF1, DPP4, HLA-DPB1, IKZF1, COL9A3, CTSZ, TNFRSF14, SQOR, JCHAIN, CCL5, S100A11, CXCL16, COL8A2, LAT2, SASH3, LY86, NRXN3, PIK3CG, LAIR1, CFD, OLIG2, CDKN2A, TNFRSF1B, SEMA7A, KLHL6, IFITM1, CD300LF, IFI30, PGR, TGFB2, NCF2, TGFB1, C5AR1, THBS2, CD14, MAFB, TREM2, CP, ANXA1, CARD16, C1QB, ST8SIA4, TLR7, LSP1, BMP2K, HLA-B, TNFRSF11B, CCR5, PECAM1, FOLR2, SLA, ADAP2, SAMSN1, A2M, TNFAIP2, ITGB2, IRF5, SAMD9L, S100A4, IGLL1, IGFBP4, MERTK, PARVG, BST2, ARHGEF18, IL2RG

Column: ANA-98-67-s004.xlsx-S18-Table_S18_-_MS_WM_vs_Control_Cluster_2
Genes (37): CMKLR1, HLA-DOA, HLA-DQA1, C1R, C1QB, SLAMF8, SORBS1, TAGAP, HLA-DQB1, HLA-DRB5, LILRB5, HLA-DQA2, TNFRSF14, IFITM1, IFI30, HLA-A, COL11A2, MS4A4A, CTSC, LILRA6, LCP2, HLA-DPA1, GBP2, HLA-DPB1, C4B, CAPG, C1QC, ANTXR2, PGR, LY86, HLA-DMA, HLA-B, LILRB3, BST2, HLA-DRB1, VIM, MS4A6A

Column: ANA-98-67-s004.xlsx-S19-Table_S19_-_MS_WM_vs_Control_Cluster_3
Genes (132): ANG, CASP7, HCST, DDR2, FLI1, LCP2, PTPRB, ADM, TNFRSF11B, CTSC, ADAP1, S100A11, PLXNB3, LIPE, HMOX1, MYC, FGF9, HPN, CD84, IGFBP3, FSTL1, MS4A14, GPR65, ANXA1, ALOX5AP, SERPINH1, NQO1, NUPR1, RNH1, ARHGAP25, CD37, SASH3, ANGPT1, PIK3CG, CDKN1C, TGFB2, FZD7, LILRB3, HGF, DPEP2, CEBPG, LPL, CP, SLA, APLP1, CYTIP, PRDX1, VASP, TGFBI, PFKP, CYP1B1, ASCL2, PARD3, PALLD, SLC40A1, EMP3, MAP1LC3A, LY86, MAOB, DOK1, STEAP3, OLIG2, HLA-A, CD300LF, IGSF6, CDKN2A, S100A4, ADORA1, SEMA4D, PTGDS, EIF4EBP1, ARHGEF18, RBMS1, ARHGAP15, FAAH, FGR, TNS3, P2RY8, HPGDS, PLEK, DAB2, LGALS1, TRIB1, MERTK, SH3GL3, CFD, KLHL6, MPEG1, PPARG, SREBF1, PLEKHA4, SAMSN1, DPP4, TAGAP, KCNQ1, PGR, CYBA, RUNX1, TGFBR2, ADAP2, F11R, CD14, RCSD1, PLXNB1, TYMS, A2M, ALOX15B, ZEB1, DAPK2, SEMA3B, PLAU, LDAF1, CST3, IKZF1, BAG3, BATF, YAP1, MYOF, THBS2, HLA-DPA1, IFI30, TFEC, VIM, SHC2, RASAL1, PARVG, GAB3, SBF1, S100A10, RPS6KB2, CEBPA, FTL

Column: ANA-98-67-s004.xlsx-S20-Table_S20_-_MS_WM_vs_Control_Cluster_4
Genes (92): A2M, FBP1, BAG3, GPNMB, FSTL1, RBMS1, CEBPA, HLA-A, CHIT1, DDR2, TAGAP, ADM, IFITM1, TGFBI, CD84, CTSZ, HLA-DRB1, ANG, IGFBP4, CFD, SLAMF8, SLC15A3, SERPINI1, CRYAB, VSIG4, MMP2, S100A10, PTGDS, SORBS1, CYBA, PGR, SERPINH1, MS4A14, MS4A7, C1S, LILRB3, MYOF, SERPINA3, PAQR6, PLAU, MFAP4, ADAMTS4, LILRB5, IGSF6, VIM, CST3, MPEG1, CD59, SPOCK3, XAF1, FBLN5, CARD16, HLA-DPA1, SPOCK1, CD300LF, CMKLR1, CD14, TFEC, IGFBP3, LILRA6, TNFRSF14, JCHAIN, ZEB1, CHI3L1, GBP2, GPR65, FOLR2, PLA2G7, CASP7, C4B, MS4A4A, CFI, FKBP5, TYMS, DMBT1, C1R, SEPTIN4, AMIGO2, LSP1, EMP3, HOPX, LIPE, LYZ, SERPING1, LGALS1, FPR3, THBS2, C1QC, EPHB6, MCAM, CP, IFI30

Column: ANA-98-67-s004.xlsx-S21-Table_S21_-_MS_WM_vs_Control_Cluster_5
Genes (27): CST3, SULF1, SPOCK1, TMEM125, FSTL1, COL9A3, DDR2, IKBIP, LGALS1, COL16A1, GPNMB, TPRN, AEBP1, KANK4, COL9A2, COLEC12, COL8A2, SERPINH1, COL11A2, ADAMTS4, THBS2, CCDC80, USH1C, ADAMTS14, FBLN5, COL8A1, TGFBI

Column: ANA-98-67-s004.xlsx-S22-Table_S22_-_MS_WM_vs_Control_Cluster_6
Genes (24): OMG, MYT1L, HOPX, GJC2, DAO, LGI3, MYRF, ADAP2, OLIG2, GPR37, NKX6-2, MOBP, MAG, HAPLN2, OLIG1, PLLP, SIGLEC8, GJB1, CNTN2, MAL, CADM3, TMEM151A, CNP, ASPA

Column: ANA-98-67-s004.xlsx-S23-Table_S23_-_AL_vs_Control_Cluster_1
Genes (21): SOD1, GJA1, VIM, TNFRSF1B, CASP1, NQO1, PRF1, THBS2, CCR1, CST3, TNFRSF1A, TGFB1, IL2RG, CCR5, PGR, IL15, GNAI2, ERBB3, HMOX1, CCL5, MYC

Column: ANA-98-67-s004.xlsx-S24-Table_S24_-_CAL_vs_Control_Cluster_1
Genes (60): HSPA6, FCGR2A, GPNMB, MAFB, LYZ, ADAMTS4, JAML, CP, CD14, HCST, IL15, CASP1, HLA-DRB5, GYPC, CCRL2, BST2, DPP4, CFD, MS4A4A, LY96, CHI3L1, FCGR2B, TYMS, C1QB, TGFBI, GPR65, B2M, MS4A14, KLHL6, BATF, SERPINA3, CNP, HGF, ANGPT1, LIPE, CCR1, MSR1, LILRB5, MERTK, GRN, CD84, CASP4, CCL2, OLIG2, SEMA4D, CCR5, CHIT1, CARD16, LPL, GFAP, ANXA1, TYROBP, MS4A6A, MS4A7, CASP7, CD68, HLA-DPA1, VSIG4, FOLR2, SERPING1

Column: ANA-98-67-s004.xlsx-S25-Table_S25_-_CAL_vs_Control_Cluster_2
Genes (25): DTNA, GPR37, GJB1, HAPLN2, GJC2, FAM107A, GYPC, ASPA, DAO, OMG, CNTN2, MAL, CHI3L1, PLLP, TMEM151A, MAG, OLIG1, NKX6-2, SEMA4D, GABRG2, MAFB, GFAP, OLIG2, MOBP, CNP

Column: ANA-98-67-s007.xlsx-Table_S34-Table_S35_-_Published_in_vivo_model_validation; ANA-98-67-s007.xlsx-Table_S34-Unnamed_1
Genes (14): CXCR4, MMP2, CCR5, CCL5, CCL2, PTPRC, TGFB1, HLA-A, NCAM1, MOBP, MYC, CASP1, FAS, ITGB2
